Paper: PMC12297781
Gene lists read by software from the paper's tables and supplementary files (Rummagene). Names were converted to human gene symbols, whatever the organism studied; row order is not kept.

Column: 12864_2025_11878_MOESM1_ESM.xlsx-table_S4-Unnamed_3
Genes (11): AK3, ADGRL1, ADAMTS20, DCAF16, AKTIP, ATP12A, B3GLCT, ADAM9, ACP5, CCSER1, BMPR1B

Column: 12864_2025_11878_MOESM1_ESM.xlsx-table_S4-Unnamed_4
Genes (12): ADGRA2, CHD9, CD274, BRCA2, PDHA2, FAM184B, ASF1B, CPAP, ANGPTL6, PTPRD, FAM13A, GXYLT1

Column: 12864_2025_11878_MOESM1_ESM.xlsx-table_S4-Unnamed_5
Genes (12): GET3, CRYL1, LAP3, CDC37L1, GPRIN3, FRY, PDLIM5, DMAC1, IRAK4, ADRB3, FTO, ANGPTL8

Column: 12864_2025_11878_MOESM1_ESM.xlsx-table_S4-Unnamed_6
Genes (11): LCORL, UNC5C, HSPH1, HERC3, IRX3, BEST2, GLIS3, AP1M2, ASH2L, PPHLN1, EEF1AKMT1

Column: 12864_2025_11878_MOESM1_ESM.xlsx-table_S4-Unnamed_7
Genes (9): ATG4D, MED28, PRICKLE1, INSL6, BAG4, KL, MMRN1, FGF9, IRX5

Column: 12864_2025_11878_MOESM1_ESM.xlsx-table_S4-Unnamed_8
Genes (7): PUS7L, BRF2, GJA3, JAK2, IRX6, NAP1L5, NCAPG

Column: 12864_2025_11878_MOESM1_ESM.xlsx-table_S4-Unnamed_9
Genes (6): RBL2, KCNV2, DDHD2, GJB2, TMEM117, SNCA

Column: 12864_2025_11878_MOESM1_ESM.xlsx-table_S4-Unnamed_10
Genes (5): GJB6, EIF4EBP1, TWF1, TIGD2, RPGRIP1L

Column: 12864_2025_11878_MOESM1_ESM.xlsx-table_S4-Unnamed_11
Genes (5): YAF2, MEDAG, ERLIN2, CACNA1A, IFT88

Column: 12864_2025_11878_MOESM1_ESM.xlsx-table_S4-Unnamed_12
Genes (7): IL17D, FGFR1, ZCRB1, CALR, CAMSAP3, N4BP2L1, PDCD1LG2

Column: 12864_2025_11878_MOESM1_ESM.xlsx-table_S4-Unnamed_13
Genes (6): GOT1L1, N4BP2L2, LATS2, PLGRKT, CARM1, CC2D1A

Column: 12864_2025_11878_MOESM1_ESM.xlsx-table_S4-Unnamed_14
Genes (6): MICU2, YJU2B, PDS5B, PLPP6, HTRA4, ODAD3

Column: 12864_2025_11878_MOESM1_ESM.xlsx-table_S4-Unnamed_15
Genes (6): MPHOSPH8, KCNU1, DCAF15, CCDC159, PUM3, RXFP2

Column: 12864_2025_11878_MOESM1_ESM.xlsx-table_S4-Unnamed_16
Genes (6): MRPL57, DHPS, CDC37, RCL1, STARD13, LETM2

Column: 12864_2025_11878_MOESM1_ESM.xlsx-table_S4-Unnamed_17
Genes (5): RFX3, DNASE2, TEX26, CDKN2D, PARP4

Column: 12864_2025_11878_MOESM1_ESM.xlsx-table_S4-Unnamed_18
Genes (5): ZAR1L, PSPC1, RIC1, CNN1, FARSA
